Paper: PMC9964546
Source: Rummagene, which extracts columns of genes from supplementary tables. Genes are given as human symbols even where the study used another organism, and not in the table's order.

Column: pharmaceuticals-16-00294.pdf-5-Gene_ID; pharmaceuticals-16-00294.nxml--Gene_ID
Caption: signaling [31]. Another identified communication hubs with corresponding BC values are presented in the **Table 2**  Communication hubs identified in network of transcripts involved in predicted synergism between HDACi and sphingolipid signaling pathwayAPOA1ETV1PEBP1ITGA4GNGT2SLC17A7TPT1BUD13COPS5DDB2
Genes (10): VWF CYCS CALR DNM1 NTRK1 H2AX RCC1 FOXP3 MMP9 TP53

Column: pharmaceuticals-16-00294.pdf-5-Gene_ID_1; pharmaceuticals-16-00294.nxml--Gene_ID_1
Genes (10): GNGT2 ITGA4 TPT1 COPS5 SLC17A7 PEBP1 DDB2 BUD13 APOA1 ETV1

Column: pharmaceuticals-16-00294.nxml--Target_Profile_of_Molecule_2
Genes (5): MTOR DNMT1 BRD4 S1PR1 SPHK1
